Paper: PMC12768878
Gene lists read by software from the paper's tables and supplementary files (Rummagene). Names were converted to human gene symbols, whatever the organism studied; row order is not kept.

Column: mmc3.xlsx-up_RU_vs_C-GeneName
Genes (213): ABCA13, ADAMTS19, ADD3, ADGRB3, AFF2, AGAP1, AGTPBP1, AK3, AKR1E2, ANKS1B, ANO4, AP3S1, ARHGAP26, ARHGAP32, ARNT2, ARPP21, ASCC2, ATG7, ATP13A4, ATP6V1H, ATP8B4, ATP9B, ATRNL1, BIN2, BMPR1B, BTBD9, C2CD5, C3, CABCOCO1, CACUL1, CAMK4, CDH11, CDH20, CFAP210, CHPT1, CHST15, CPEB3, CTNND2, CYFIP2, DENND5A, DGKB, DGKH, DGKI, DLG3, DLGAP2, DMXL2, DOCK4, DOCK5, DPY19L1, DPYD, DPYSL2, DRC1, DYRK4, EDC3, EED, EIF4G3, EPB41L3, EPB41L4B, EPSTI1, ERC2, ERI3, ETV5, FAM169A, FGD1, FGD6, FMN1, FMN2, FMNL3, FOCAD, FTO, GABRB2, GALNT13, GAS6, GLCCI1, GPBP1, GRIA1, GRIP1, GSR, HLA-C, HLA-DRB1, HLA-G, HMBOX1, HPCAL1, ICA1, IFI30, INTS8, ITGAL, KAT6B, KCNH1, KCNH7, KCNK2, KCNN2, KIF1B, KLRC2, LPAR3, LRBA, LRRC4C, LRWD1, LYN, MAP3K5, MAP3K8, MAP7, MBOAT2, MCF2L2, ME2, MGAT5, MLIP, MNAT1, MPP1, MSL1, MTSS1, MVB12B, MYO16, MYO1F, NALCN, NCAM2, NCKAP1, NCOA1, NDST3, NEDD4L, NEIL3, NETO2, NLGN1, NOL4, NRG3, NRXN1, PAK5, PCLO, PDE4B, PDE4DIP, PDE8A, PGAP1, PHACTR1, PHACTR3, PIAS1, PJA2, PLA2R1, PLCB1, PLPPR5, PLXNC1, POLE2, PPP2R2B, PRKAG2, PSD3, PSMB1, PTPN22, PTPRD, R3HDM1, RAD23B, RAPGEF2, RAPGEF5, RASGRP1, RBFOX1, RBM26, RBM33, REPS2, RERE, RGCC, RHOBTB3, RHOT1, RIMS1, RIMS2, RNF13, RNF220, RPH3A, SACM1L, SAMD3, SATB2, SCAMP1, SDAD1, SDCCAG8, SEMA5A, SFMBT2, SGCD, SH3GL3, SKA3, SLAIN1, SLC4A7, SLC7A11, SLC7A6, SLC8A1, SNTG1, SPARC, SPHKAP, STT3B, STXBP5L, SULF2, SYNE1, SYTL5, TANC2, TENM3, TLK1, TMEM132D, TMOD2, TNFRSF21, TRIM2, TTC3, TVP23C, UBE2Q2, UBXN4, USP25, VEZT, VPS35, VRK2, VWA3A, VWA5A, XKR9, YEATS2, ZDHHC3, ZGRF1, ZMYM2, ZNF215, ZNF737

Column: mmc3.xlsx-down_RU_vs_C-GeneName
Genes (554): AASS, ABCA5, ABCA6, ABCA8, ABCD3, ABRAXAS1, ACADL, ACIN1, ACOT9, ACSL3, ACTN1, ACTR10, ACTR3B, ADAM32, ADARB1, ADCY5, ADGRL3, AFDN, AGO3, AHCTF1, AHNAK, AIMP1, AK6, AKAP12, AKAP6, AKT3, ALMS1, AMY2B, ANGPT1, ANKS1B, ANO10, ANO6, ANTXR1, AP2B1, APBB2, APLF, AQR, ARHGAP10, ARHGAP29, ARHGAP5, ARHGAP6, ARID2, ARIH1, ARIH2, ARL14EP, ASB3, ASH1L, ATAD2B, ATF7IP, ATP10D, ATP23, ATP2B4, ATRX, AVL9, BACE2, BARD1, BAZ2B, BBS9, BCLAF3, BMP1, BMPR1A, BMPR2, BNC2, BPTF, BRAF, BRD10, BTBD10, C12orf75, C6orf89, CACNA1C, CACNA2D1, CALD1, CAMK2G, CAMKMT, CAP2, CARF, CASP8AP2, CBLB, CCDC102B, CCDC146, CCT3, CDC42BPA, CDC42BPB, CDK13, CDK14, CDK5RAP2, CELF1, CEP112, CEP126, CEP295, CEP70, CERT1, CFLAR, CHPF, CLASP1, CLASP2, CLEC4A, CLK1, CLK4, CNN1, CNNM2, COBLL1, COG3, COL14A1, COPS4, CPLANE1, CPSF2, CPXM2, CRBN, CRIM1, CSDE1, CSGALNACT2, CSNK1A1, CTNNA1, CUL1, CUL5, DCTN6, DCUN1D4, DDHD2, DDX46, DGKD, DGKG, DHPS, DIAPH1, DMD, DMXL2, DNAI4, DNAJB4, DNAJC13, DNAJC3, DOCK1, DPY19L2, DST, DTWD2, DYNC2I1, DYNC2LI1, EBF1, EDNRA, EFCAB13, EGLN1, EHMT2, ELF1, ELF2, EMSY, EOGT, EP300, EPB41L2, EPB41L5, EPN2, EPS15, EPS8, ESYT2, EVI5, EXOC6, EXOC6B, FAF1, FAIM, FAM120B, FAM13B, FAM228B, FAT1, FAT3, FAT4, FBXL13, FBXL17, FBXL2, FBXL3, FBXO11, FBXO7, FCHSD2, FGFR1, FILIP1L, FKBP5, FNIP1, FOXJ3, FRY, FTO, GAK, GARNL3, GBE1, GINM1, GLS, GPBP1, GPR155, GSDMB, GTF2H2C_2, GTF2IRD2, GUCY1A1, HACD1, HDLBP, HEATR5A, HECTD1, HECTD4, HERC1, HIPK3, HOOK3, HP1BP3, HUWE1, HYCC1, IFNAR1, IFT38, IFT74, IFT81, IFT88, IL13RA1, ILKAP, INPP4A, INPP5F, INSC, INTS6L, INTS7, IPO11, IPO8, ITGA1, ITGA7, ITGA8, ITPR1, JAK2, JHY, JMJD1C, KANK1, KANSL1L, KAT2B, KATNA1, KATNAL1, KCNAB1, KCNC4, KCTD3, KIF16B, KIFAP3, KMT2C, KMT2E, KTN1, L2HGDH, LARGE1, LCLAT1, LDLRAD4, LIFR, LNX2, LPP, LRBA, LRP5, LRRFIP1, LTBP1, LTN1, LUZP1, LYPLAL1, MACF1, MACROH2A1, MAML3, MAN2A1, MAP3K3, MARCHF8, MARK1, MCAM, MCM3AP, MED13, MERTK, METTL8, MFN1, MFSD8, MGA, MIER1, MINDY4, MIPOL1, MKX, MLH3, MNT, MPDZ, MPP7, MSRB3, MTHFD2, MTMR12, MTNAP1, MTREX, MTUS1, MYCBP2, MYH10, MYH11, MYH9, MYLK, MYO19, MYO1C, MYO1E, MYO3A, MYO9A, MYOCD, MYOF, MYOZ2, MYRIP, N4BP2L2, NACC2, NAIP, NBEAL1, NCKAP1, NCOA1, NCOA2, NCOR2, NEK7, NEXN, NF1, NFIB, NFIX, NFX1, NFYB, NIPBL, NIPSNAP3A, NOM1, NOP14, NOX4, NPNT, NR2C1, NSD1, NSD2, NUDC, NUP155, NUP58, NXPE3, OCRL, ORC4, OSBPL9, OVCH1, OVCH2, P2RX1, PALLD, PANK2, PARD3B, PAWR, PCED1B, PCF11, PCMTD1, PDE3A, PDE5A, PDK3, PDLIM5, PDS5A, PEAK1, PFKFB4, PHACTR1, PHACTR4, PHC3, PHIP, PHLDB2, PIAS2, PICALM, PIK3C2A, PKHD1L1, PKN1, PLCE1, PLCL2, PLD1, PLEKHA5, PLEKHH2, PLS3, PLXNB1, PNRC1, POLA1, POLI, PPIP5K2, PPP1CB, PPP1R9A, PPP2R2A, PPP2R3C, PPP2R5A, PPWD1, PRKCD, PRKD3, PRKG1, PRUNE2, PSMD13, PSTPIP2, PTPRB, PTPRG, PTPRK, PTPRM, PUS7, PXYLP1, QSER1, RAB11FIP1, RAB4A, RABGAP1, RAD23B, RALBP1, RANBP17, RARS1, RBBP7, RBM26, RBPMS, RBPMS2, RCAN2, RCL1, RCN1, RGL3, RIMKLB, RIPK1, RMC1, RNF111, RNF168, RNF170, RNF180, RNF216, RNF4, ROCK1, ROCK2, ROR1, RORA, RPRD2, RPS6KA6, RSBN1, RUNX1T1, RYR2, SBSPON, SCAF11, SCLT1, SDHA, SDK1, SEC31A, SEC63, SENP5, SENP6, SEPSECS, SETBP1, SETD2, SETD5, SETX, SH3D19, SH3PXD2A, SHQ1, SLC22A3, SLC25A24, SLC43A1, SLC45A4, SLC4A7, SLC8A1, SLCO5A1, SLF2, SLMAP, SMAD5, SMAD9, SMARCA2, SMCHD1, SMTN, SNUPN, SNX1, SNX27, SOCS7, SORBS1, SORBS2, SOX6, SPAG16, SPAG9, SPATA6, SPIDR, SRBD1, SSBP2, ST7L, STAC2, STAG1, STARD9, STK3, STN1, SUPT20H, SWT1, SYNE1, SYNPO2, SYTL2, SYTL3, TAF1, TANC1, TAPT1, TASP1, TBC1D1, TBC1D30, TBC1D9B, TBCD, TBCK, TCAF1, TDRD3, TGFBR1, TIPARP, TK2, TLL1, TMEM131L, TMEM38B, TMEM59, TMLHE, TMTC1, TNPO3, TNRC6C, TOM1L2, TPM1, TPP2, TRAF5, TRAPPC10, TRDMT1, TRMU, TRNT1, TRPC1, TRPM7, TSEN2, TSNARE1, TTBK2, TTLL7, TUT4, UBA2, UBAP2, UBC, UBE2D2, UBR2, UBR3, UGGT2, UNC13C, USP22, USP4, USP48, USP9Y, UTRN, UTY, VPS13C, VPS13D, VPS26C, VPS37A, VWA8, VXN, WASHC3, WDR37, WDR44, WFDC1, XPO1, YES1, YPEL2, YY1AP1, ZBTB1, ZBTB44, ZC3H13, ZC3H7A, ZFPM2, ZFR, ZFY, ZMYM2, ZNF133, ZNF208, ZNF236, ZNF337, ZNF532, ZNF559-ZNF177, ZNF566, ZNF567, ZNF577, ZNF585B, ZNF587, ZNF644, ZNF727, ZNF765
